Paper: PMC13573248
Source: Rummagene, which extracts columns of genes from supplementary tables. Genes are given as human symbols even where the study used another organism, and not in the table's order.

Column: v1.xml-2-methyltransferase
Genes (5): DOT1L, PRDM9, PRMT1, SETD2, SMYD3
